Paper: PMC6182835
Gene lists read by software from the paper's tables and supplementary files (Rummagene). Names were converted to human gene symbols, whatever the organism studied; row order is not kept.

Column: 12859_2018_Article_2371.nxml--Component_1_average_glycan
Caption: account for 0.8% of the total variation. For the specific parts, this percentage is **1**  Top 5 genes and loading values of the Genetic-Glycan joint principal componentsGene symbolMTO1AKAP9MRPL33MYLPFPOLR2F
Genes (5): ARID3B, DNAJC10, TBC1D13, ZC2HC1C, ZNF502

Column: 12859_2018_Article_2371.nxml--Component_3_galactosylation
Genes (5): ARID3B, FUT8, LCE2D, LDB3, LGALS8

Column: 12859_2018_Article_2371.nxml--Unnamed_4
Genes (5): AKAP9, MRPL33, MTO1, MYL11, POLR2F
